Paper: PMC3038151
Gene lists read by software from the paper's tables and supplementary files (Rummagene). Names were converted to human gene symbols, whatever the organism studied; row order is not kept.

Column: 1477-7827-9-20.nxml--Gene_symbol; 1477-7827-9-20.nxml--Gene
Caption: cell and developmental pathways and reported to guide hormonal responses during postnatal uterine growth [**3**]  List of genes whose expression identified to be regulated by P4 treatmentPRNCOA1NCOA2NCOA3PGRMC1FKBP4FKBP5NCOR1NCOR2WNT7AAREGBMP5CDH2HOXA1IHHADAMTS1MMP9MMP2TIMP3
Genes (18): ADAMTS1 AREG BMP5 CDH2 FKBP4 FKBP5 HOXA1 IHH MMP2 MMP9 NCOA1 NCOA2 NCOA3 NCOR1 NCOR2 PGRMC1 TIMP3 WNT7A
